Paper: PMC7232345
Gene lists read by software from the paper's tables and supplementary files (Rummagene). Names were converted to human gene symbols, whatever the organism studied; row order is not kept.

Column: viruses-12-00418.nxml--Gene_Name
Caption: and SYBR Green Real-time Master Mix (Toyobo, Japan). The qPCR primers are listed in **Table 1**  Real-time PCR primersGAPDHIFNβOAS1OAS2OAS3IL-8TNFαRIG-IGZ01 NS5MxAIFIT2IRF7CMPK2IFIT3IFITM1Clorf27DLG1EHBP1RNase LISG15
Genes (14): CMPK2 GAPDH EHBP1 ISG15 IFIT2 MX1 OAS1 IFITM1 OAS3 DLG1 OAS2 RIGI IFIT3 IRF7
